Gene lists read by software from the paper's tables and supplementary files (Rummagene). Names were converted to human gene symbols, whatever the organism studied; row order is not kept.

Genes (8): INTS1, INTS3, INTS5, POLR2A, POLR2B, POLR2C, POLR2E, POLR2I
Column: 12867_2016_Article_77.nxml--Protein
Caption: in the mass spectrometry dataset and represent a number of known protein complexes (Table **4**)  From the proteins grouped in the ‘chromatin remodelling’ biological process in Fig. 2, components of numerous chromatin-remodelling complexes were identifiedHDAC1HDAC2RBBP4RBBP7SAP18SIN3ASAP30

Genes (7): BCL11B, BCL7A, BRD7, DPF2, SMARCB1, SMARCC2, SMARCD1
Column: 12867_2016_Article_77.nxml--SWI_SNF

Paper: PMC5148904
